Gene lists read by software from the paper's tables and supplementary files (Rummagene). Names were converted to human gene symbols, whatever the organism studied; row order is not kept.

Genes (10): SALL1, LBX2, SIX2, SIX4, ZNF26, ETS2, HSF4, HEYL, TLX2, POU6F1
Column: fcell-09-671211.nxml--Gene
Caption: ZNF26, and TLX2, were sought out by a univariate Cox regression (p < 0.001) (**Table 1**)  Top 10 notable prognostic genes disclosed by univariate Cox proportional hazards regressionETS2LBX2HSF4SALL1SIX4HEYLPOU6F1SIX2ZNF26TLX2

Paper: PMC8226143
